Paper: PMC10352678
Source: Rummagene, which extracts columns of genes from supplementary tables. Genes are given as human symbols even where the study used another organism, and not in the table's order.

Column: Table1.XLSX-Table_S15-Unnamed_8
Caption: Click here for additional data file
Genes (8): CLIC6, FERMT1, KIRREL2, LRRC38, MARCO, NFE2L3, PRND, UROC1

Column: Table1.XLSX-Table_S38-Table_S38_The_primers_used_for_RT-qPCR_
Caption: Click here for additional data file
Genes (6): ACADM, ACOX1, FBP1, GAPDH, HADH, SPHK2
